Gene lists read by software from the paper's tables and supplementary files (Rummagene). Names were converted to human gene symbols, whatever the organism studied; row order is not kept.

Genes (9): E2F3 E2F7 E2F4 E2F6 E2F1 E2F8 E2F2 GAPDH E2F5
Column: Table_1.docx-0-Primer
Caption: control. The 2-ΔΔCt method was used to calculate fold-changes. Primer sequences are shown in **Supplementary Table 1**  Primer sequences for qRT-PCR  Click here for additional data file

Paper: PMC7672218
